Paper: PMC10786961
Source: Rummagene, which extracts columns of genes from supplementary tables. Genes are given as human symbols even where the study used another organism, and not in the table's order.

Column: 11010_2023_4708_MOESM1_ESM.docx-3-Membrane_transport
Caption: Supplementary file1 (DOCX 252 KB)
Genes (8): ATL2 RTN2 RTN4 TMED1 TMED10 TMED2 TMED9 VAMP2
